Paper: PMC7600309
Gene lists read by software from the paper's tables and supplementary files (Rummagene). Names were converted to human gene symbols, whatever the organism studied; row order is not kept.

Column: pharmaceutics-12-00935.nxml--Transporter
Caption: MATE1, MATE2k, and OCT2 specificity were tested by Van der Velden et al. [19] (**Table 1**)  Previously described transporter activity for listed transporters. Fold change for cellular assay calculated by transport observed in cells transduced with transporter of interest divided by transport observed in cells transduced with EYFP. Fold change for vesicular assay calculated as transport observed in vesicles with ATP divided by those with AMPOAT1OAT3OCT2MATE1MATE2KMRP2MRP4P-GPBCRP
Genes (6): ABCG2, ABCC4, SLC47A2, SLC47A1, SLC22A8, OCA2
